Paper: PMC11414930
Gene lists read by software from the paper's tables and supplementary files (Rummagene). Names were converted to human gene symbols, whatever the organism studied; row order is not kept.

Column: pone.0309978.s008.docx-0-Name
Genes (28): PNN, CPSF1, DDX39B, SMG1, PELO, PCF11, CPSF4, EIF4A3, UPF1, RNMT, NCBP1, CPSF2, CLP1, PYM1, SMG7, SSU72, ETF1, PABPN1, ALYREF, SRRM1, RNPS1, SYMPK, MAGOH, RBM8A, PPP2R3A, CSTF3, ACIN1, HBS1L

Column: pone.0309978.s009.docx-0-Name
Genes (30): UBE2J1, DDB2, PRPF19, CDC23, TRIP12, SIAH1, PIAS1, SKP2, CDC27, ANAPC5, UBE3B, UBE2O, STUB1, COP1, UBE2W, UBE2J2, CUL1, UBE2S, UBE3C, UBE2G1, ELOC, UBE2I, RBX1, ERCC8, UBE2N, SKP1, RCHY1, HUWE1, UBE2C, UBA1

Column: pone.0309978.s011.docx-0-Name
Genes (9): LIPA, EBP, SC5D, SQLE, DHCR24, FDFT1, BCAR1, DHCR7, NSDHL
